Paper: PMC5227709
Gene lists read by software from the paper's tables and supplementary files (Rummagene). Names were converted to human gene symbols, whatever the organism studied; row order is not kept.

Column: srep40698-s2.xls-DE_proteins-Supplementary_Data_S1_The_detailed_functions_of_DE_proteins_at_each_time_point
Caption: Supplementary Data S1
Genes (79): RUVBL2 PITPNA CRISPLD1 TXNDC5 HSPA5 HSPA2 CTSD ERP44 STRAP MRPL12 PSMA3 PRKAR1A TGM2 GAPDH LMNB2 PDHB YWHAQ ANXA8 SRSF1 PSPC1 LMNA YARS1 PITPNB ACTR1A DPYSL2 TRAP1 HSP90AA1 CALB1 TPM4 PPP1CC ACTG1 ITPA LRFN5 WDR77 CKAP4 SEPTIN11 CSTF2 PDCL3 RPSA TARDBP VIM CCT7 LASP1 MSN PRKCSH CBX1 SAE1 TXNL1 ACTB UBQLN1 TRA2A FKBP4 HSPA8 HNRNPK CNN3 CAPG EEF1D FKBP9 A2M SPARC PDIA4 AKR1D1 ISY1 PURB TPM3 RGN NPM1 SKIC8 YWHAB CAPZA1 PLS3 HNRNPA3 PRDX4 HNRNPC CALU ATXN3 NACA PKM HSPA9

Column: srep40698-s2.xls-DE_proteins-Unnamed_2
Caption: Supplementary Data S1
Genes (59): STRAP PITPNB YWHAB SDHA GDI2 VIM TRAP1 PPP2R1A CNN3 CCT7 PRKCSH HSPBP1 CCT5 CCT2 CAPZA1 MSN CALU PDHB CKAP4 ALDH6A1 PRDX4 GRSF1 TPM3 CSTF2 ENO1 ATP5F1B KLC4 DYNC1I2 LMNA PPP1CB PPP1CC FKBP9 PSMA3 TXNL1 ERP44 HSPA8 RPSA PSPC1 UBQLN1 CAPNS1 SAE1 ACTG1 HSPD1 PRKAR1A LMNB2 DPYSL2 DCTN2 FKBP4 PKM TXNDC5 HNRNPC PURB YWHAQ HSPA2 PDCL3 SPARC PLS3 DES CTSD
